Paper: PMC9727748
Gene lists read by software from the paper's tables and supplementary files (Rummagene). Names were converted to human gene symbols, whatever the organism studied; row order is not kept.

Column: cjc-40-12-1102.nxml--No_1
Caption: 将得到的35批复方金钱草颗粒指纹图谱导入《中药色谱指纹图谱相似度评价系统》(2012版),进行色谱峰匹配,计算不同批次样品与对照指纹图谱的相似度,结果见**表3**  35批复方金钱草颗粒样品的相似度S19S20S21S22S23S24S25S26S27S28S29S30S31S32S33S34S35
Genes (12): FAU HTR1E RPS19 RPS20 RPS21 RPS23 RPS24 RPS25 RPS26 RPS27 RPS28 RPS29
